Source: Rummagene, which extracts columns of genes from supplementary tables. Genes are given as human symbols even where the study used another organism, and not in the table's order.

Genes (93): NPC1, HIF1AN, DMXL2, GALNT10, GBE1, PTBP2, CLIP1, LMX1B, GPRC5B, GRID1, FANCL, RIT2, ADCY3, ATP2A1, HHIP, LINGO2, USP37, CADM1, RABEP1, ILRUN, KCNK3, CCDC171, MC4R, PACRG, SLC39A8, RBM26, MAP2K5, TAL1, CREB1, KAT8, NEGR1, CADM2, PGPEP1, TOMM40, GRP, NT5C2, IRS1, STXBP6, ADPGK, TLR4, ZFP64, FUBP1, ETV5, ZC3H4, SEC16B, UBE2E3, POC5, TFAP2B, SCARB2, ELAVL4, IFNGR1, ERBB4, QPCTL, MTIF3, MAN1A1, ZBTB10, PCDH9, HIP1, HSD17B12, OLFM4, RPL27A, SMG6, MTCH2, RASA2, TNNI3K, NLRC3, PRKD1, EPB41L4B, RARB, KCTD15, CBLN1, FHIT, DOC2A, BDNF, LRP1B, NAV1, NRXN3, FIGN, BCDIN3D, HNF4G, SBK1, ASB4, TCF7L2, RALYL, EHBP1, AGBL4, GNAT2, CALCR, GNPDA2, FOXO3, TMEM18, LRFN2, FTO
Column: OBY-33-1555-s004.docx-3-Nearest_Gene_s_1

Paper: PMC12304843
